Paper: PMC6759874
Source: Rummagene, which extracts columns of genes from supplementary tables. Genes are given as human symbols even where the study used another organism, and not in the table's order.

Column: Table_1.DOCX-0-N-terminal_projection_region_NTR
Caption: IDs for the respective human genes coding for the interaction partners are shown in **Supplementary Table S1**  Click here for additional data file
Genes (18): ACTB, ANXA2, ANXA5, ANXA6, DCTN1, GSK3B, MAPRE1, MAPRE3, PRNP, SFN, SYN1, SYT1, VAMP2, YWHAB, YWHAE, YWHAG, YWHAH, YWHAZ

Column: Table_1.DOCX-0-Proline-rich_region_PRR
Caption: IDs for the respective human genes coding for the interaction partners are shown in **Supplementary Table S1**  Click here for additional data file
Genes (6): BIN1, FYN, PIN1, PPP2R2A, SFN, SRC

Column: Table_1.DOCX-0-Microtubule-binding_region_MBR_and_C-terminal_region_CTR
Caption: IDs for the respective human genes coding for the interaction partners are shown in **Supplementary Table S1**  Click here for additional data file
Genes (13): ACTB, APP, CALM1, HDAC6, HSPA8, HSPB1, MAPRE1, MAPRE3, MAPT, P4HB, PPP2CA, PRNP, SFN

Column: Table_1.DOCX-0-Additional_interactions_not_mapped
Caption: IDs for the respective human genes coding for the interaction partners are shown in **Supplementary Table S1**  Click here for additional data file
Genes (23): AATF, AKR1C3, APBB1, APOE, CDK2, CLU, DAPK1, DNM1L, FKBP4, FTH1, HSP90AB1, LRRK2, MAPK8IP1, PSEN1, SNCA, SPTAN1, SYN1, SYT1, TF, TIA1, VAMP2, VDAC1, YWHAZ

Column: fnagi-11-00256.nxml--Gene_name
Caption: tau binding partners, whose interactions have been mapped to specific regions of tau protein. **Table 1.2**  Additional binding partners, whose interactions have not been mapped to tau specific regionsSNCADDXHSP90AB1VDAC1TFFTH1FKBP4TIA1DAPK1LRRK2CLUYWHAZDNM1LSYN1, SYT1, VAMP2MAPK8IP1APBB1AATFS100BCDK2PSEN1APOESPTAN1
Genes (21): AATF, AKR1C3, APBB1, APOE, CDK2, CLU, DAPK1, DNM1L, FKBP4, FTH1, HSP90AB1, LRRK2, MAPK8IP1, PSEN1, S100B, SNCA, SPTAN1, TF, TIA1, VDAC1, YWHAZ
